Paper: PMC12721125 (part 94 of 164)
Source: Rummagene, which extracts columns of genes from supplementary tables. Genes are given as human symbols even where the study used another organism, and not in the table's order.

Column: peerj-13-20467-s006.xlsx-c5_go_v2023_2_Hs_symbols-Unnamed_310
Genes (587): KCNJ1, F7, GRB7, PEX14, MRPS31, OBSL1, CORO1C, GHR, ERCC1, NRARP, ENG, PDGFD, HLA-DRB4, SPINK1, MAPK3, NID1, NEURL1, NCLN, FTO, NTSR2, KIT, PRKAR1A, MINK1, ZSWIM4, DAP, PLEKHA3, TRPC6, NPY5R, SMAD2, NINJ1, GPR17, GNB4, VSIR, SUN2, SPRY2, GNPAT, ITPK1, TRIB2, SLC6A5, INSRR, FGF1, MAG, USP47, G3BP2, HTR1B, ESRRA, IL2RA, CEBPA, OR52B4, PLK1, NEDD9, NR5A1, DGKG, MPV17, FIGLA, FOXO4, S100A8, IFNA5, ULK2, SLC25A24, TAF7, ENKD1, MYH9, OGG1, EDNRA, HSF2BP, GIP, FMN1, FCRLA, DGKB, MYC, KCNK6, PRLR, CLEC18A, SLC16A7, FOXJ2, DRD4, ZP3, UBE2Q1, KPNA2, CNIH3, TASL, FGFR3, KARS1, TRPA1, CYP26C1, CRYAB, WFS1, TGFB3, TREM1, IRAK3, TRIM63, PTPRM, CKB, IL1B, P2RX1, EPAS1, FASTKD5, HACD1, NTNG2, PLCG1, ELK3, FLI1, LGALS3, PSEN1, NPR1, NAIP, MT1HL1, TP53, DYSF, IKZF4, HACL1, DPF3, DSCAM, DTX4, TCF3, WNT5A, CEACAM1, WNT9B, NODAL, RAPSN, LYRM7, WDR81, PTK7, PPIA, FAT1, FBXO7, NADSYN1, CTNNA1, COPS5, IAPP, EIF3B, TMEM59L, GLUD1, DNASE2, HDAC9, TLR2, EZH2, SHANK3, POU4F1, PRKCD, GSS, PRKCI, SYS1, METTL21C, RBL1, CHEK1, EPHA5, LSM14B, FOXD1, DRC9, RDH16, NEK2, TGM1, VNN1, ZNF668, CTDSPL, HLA-C, GPX4, PARP2, GNAI1, PLA2G10, KLHL20, PIERCE1, KDR, H4C8, SH3GL2, LAMB4, RARG, DYNLL1, SNX3, PARK7, THEMIS, PARP1, DOT1L, MYB, MTX3, HOMEZ, WRAP73, SH2D1B, MMP15, PPM1E, FSHB, SEPHS1, SMARCA4, KLHL36, SAR1A, MDC1, HOXA9, MMP28, PPARD, TRIM24, SHLD2, GATA2, HIF3A, MSH6, EXPH5, RANBP2, LILRB2, CSNK2A1, CHRNB2, MNS1, FBXW8, FGFR4, JUNB, POGZ, NDUFB7, UFL1, MYLIP, NDFIP1, SGK3, PRKCA, CX3CR1, NLRC3, FLCN, PKD2L2, CYP1A1, MBD2, SEPTIN5, SETD1B, EIF4EBP2, OAS3, PTK2B, PPARA, GDF2, IL25, SLC5A7, ZMPSTE24, GATA1, VPREB3, TCF15, OR5AS1, CHMP5, FARP1, CDC42, SRSF4, SLC2A4, PDHA1, RAB1B, UBOX5, THBS1, COA1, TMEFF2, HDAC8, PTPRF, RACK1, PLAAT4, CSPG4, NKAP, TTC39B, SCGB1A1, CTTN, CXCL9, NFATC4, TWIST1, VTCN1, SIX6, PXK, INTS6L, GTF2E2, DHX33, CHRNA3, CLCF1, GPHRA, NME5, KIF13B, DUSP16, NDUFB10, RARRES2, NKX2-5, SCNN1G, MMP2, SNX9, EPN1, ESR1, SMAD3, SEMA6D, MFHAS1, CHP2, PSMB7, FLT1, PTPRJ, HSF2, DDX3X, DCUN1D3, LSM1, IBTK, FYN, ITGA3, PLXNA4, PRMT5, EME2, LOC102724560, NUP62, DLAT, INS, LAMA1, TACR2, NALF1, PSMA2, COX6B1, HLA-DPA1, CCT6A, SPDL1, HSF1, ERCC2, LCT, SALL1, OR4A47, KCNK13, PIP, RSAD2, STRAP, ENTPD6, KCNJ14, PTEN, CLDN2, PIK3CB, HNRNPD, FBXL13, ETV7, SLC29A1, CRHBP, PDK4, WDR36, INHBB, PDCD1LG2, RAD51, SORL1, RPL23, PADI2, MAFB, XRCC6, NUP54, S100A9, CDK11B, DGKQ, RSL1D1, MPC2, CRIP1, KLHL42, FLOT1, DDB1, GDF15, PTH, NFIB, HDAC6, SLC27A3, UBE2G2, GNA14, CSF3, UFD1, CENPC, PSAP, MTREX, MAP3K11, MAPK8IP1, GDPD2, SLC32A1, REG3G, MT1G, LEO1, SREBF2, RCAN1, NBN, TSPAN32, RAC2, PAFAH1B1, TF, KDM5C, COX15, GREM1, RNF6, DNAI4, HOMER1, DCT, OSM, DEK, HMCN2, SLC25A17, CERK, CHID1, PCDHB14, CRHR2, STK17B, RRP1B, IL12B, KCND2, PSD2, NUMA1, CPEB1, MAPT, TLN1, TSSC4, MAVS, RBPJL, NDUFB11, PHF10, PDE2A, FGF2, VAMP2, PNLIPRP2, WNT10B, HAX1, SHMT2, FCER2, DOC2B, FRMPD3, OR51L1, IQGAP1, HDAC3, CNN3, TPST1, MTOR, LRP2, GRIN3A, P2RX2, NOP9, NONO, LHX1, CLN6, RNASE7, COL4A3, EPHB2, PXN, GNB3, SMC3, PIP5K1A, VPS28, PSMB4, MINDY4B, HCLS1, GPRC5B, PRPF19, SRC, KLC2, DNAJB12, CRIM1, HYLS1, DST, SFRP1, SYTL1, KRT15, ING1, PROS1, ZBTB7B, UNC13A, XPO6, MR1, DEFB130B, HSPA6, TRAPPC9, TNFRSF11B, GPR65, DDAH2, SPART, TLR4, OPA1, TAF15, CXCR5, GTPBP4, TUBA1A, FHDC1, RHOA, MYO5C, HECW1, MYOC, CRH, TFRC, NCOR2, ZDHHC7, GM2A, GPX1, ERBB3, NTRK1, SLN, PTGER4, TOB1, HK1, FGB, HEXA, SERPINB1, XBP1, KIF1A, RFX2, KCNJ16, UBE2B, SHOC2, FAAP20, SH2B3, ZIC1, CLEC7A, PIK3CG, STIM1, MBTPS2, TM2D1, PRKD1, SIRT6, TLR9, NCOA2, MAEL, DDX5, USP1, MAGI2, WNK2, SLC39A10, TYK2, DTYMK, GINS4, MYADM, ZAP70, F3, CRKL, CYB561D2, CILK1, WNT5B, MCAM, P2RX6, FBXO38, FFAR1, SUCLA2, LIPG, WEE1, VPS37D, GULP1, TRIM21, FAM9C, TXNIP, SLC9A5, GGTLC1, CD19, LCK, TDRD1, ZFP36, RILP, GPR158, HSP90AA1, HAPLN4, HUS1B, SLC2A13, SRP9, CREBBP, CLEC4M, IFT27, DIXDC1, PGAM1, VPS37B, HOOK3, TMEM37, L1CAM, MMP14, USP29, SETD2, NDNF, TLK2, KIF3A, RAC1, PSD4, PSRC1, ZBTB7A, FGF19, SP100, MOV10, POU2AF1, PHF11, LTF, FBXL20, SRCIN1, SGPP1, TMF1, SGCB, RBMY1A1, HSPA1A, GHSR, OBI1, HSPD1, LRP4, TRAPPC1, HRC, F2, PPP2CB, NEK6, WNK3, BCAT2, TSC2, OR52R1, KNTC1

Column: peerj-13-20467-s006.xlsx-c5_go_v2023_2_Hs_symbols-Unnamed_311
Genes (573): L3MBTL1, GPR15LG, ZFP36L1, GPHRB, GAPDH, ECT2, MED1, FGF11, CSPG5, CSF3R, STK24, PPM1F, MDK, GLUD2, KCNJ15, CRK, RUVBL2, SORBS3, RANBP3, IL13, OGT, HGF, PSMB8, MKNK1, MUL1, CNTF, NDUFB2, ST18, PSEN2, CRHR1, PARP1, SLPI, SYNCRIP, EXOSC10, PLCG2, VPS4A, RSAD2, GNLY, FGF10, SLC30A5, GZMB, OPA3, HCK, PSEN1, TDRD12, CENPE, GPX1, PLA2G10, EPHA6, KLHL40, NDRG1, NANOS1, CRNKL1, UBE2I, TRARG1, SEMA7A, TSPAN32, CLN8, PTPN22, NES, EDNRB, RGS7BP, PPIAL4A, CSNK2A2, LCP2, NLRP3, LYN, TNC, TARDBP, PPARG, ZNF669, NRCAM, PIP4P2, GUCA1ANB-GUCA1A, HLA-DRB5, KLHL7, TXNL4A, MAJIN, PPARGC1A, GSTM1, FCGR1A, HDAC8, CLDN19, PSAPL1, VTN, HEATR3, OGG1, SNCA, CDK19, TMEM132A, GZF1, NTRK1, SLC26A5, HDAC10, SMAD2, FBXW8, FCRLB, KLHL8, SRSF6, MORC1, DUSP19, SHTN1, HLA-DPB1, TRPM2, GML, SEPTIN7, PKP4, MRGPRX2, CRHR2, GNPAT, DDOST, SGK3, SYTL2, GRIN3B, ESRRB, NDUFB8, FADD, YIF1B, KEL, MGARP, KIF3B, YIF1A, SRF, HASPIN, FUS, PECR, STAR, BCKDHA, CEACAM1, IFT140, MSX1, WDR43, VPS13B, TYROBP, CDH1, RARG, ERCC3, GJA1, PAFAH1B1, CSN2, PTPRM, WNK4, TRIM22, TMEM14A, NAB1, SLC2A4, SMPD3, HACL2, NOTCH1, FEM1A, LAMA2, LGALS9, TMBIM6, SLC30A1, NME1, SHLD3, HOOK3, WNT16, LIMA1, COX17, DSPP, FGF21, NAMPT, KCNK15, RBL2, UGT1A1, CXCR6, FHL2, SH2D1B, RASGRP1, EZR, NKX3-1, LTN1, PTN, PRKCB, TBK1, IPO5, PRAG1, PRKDC, NOG, TRIB3, SIRPA, RAB11A, RBMY1B, PROC, GIPC1, FLT3, TNF, EBAG9, IKBKB, IL33, EPN2, NEUROG1, RHBDD1, DEK, S100A9, DDX6, MGST2, SOX9, SLC27A2, H4C9, FLYWCH1, USP2, NUP58, RDH5, MDM2, TSPAN6, GNA15, TMOD3, FLRT3, CRY1, SMARCA5, PCDHB16, STIL, TRPC1, STUB1, DDB2, FAT3, MNDA, OASL, SF3A1, NALF2, PRPSAP1, NCOA3, EPO, MMP20, NDN, MMP9, OR51M1, IQUB, HTR2B, PLAAT5, SHISA6, MATN1, DPP4, SHB, CCT6B, TMEM158, SMARCB1, WDR91, GRM5, SLC7A1, GTF2F1, PHF20, TRIM2, REL, IRF3, POU4F2, CHEK2, RHOB, MOV10L1, TIE1, LRP3, NGEF, PTPRN, HSPA5, ZP3, MAPRE2, OFD1, PIK3R2, FANCA, IFNAR2, GLI3, F2R, PGAM2, CD24, OR5AU1, HSF4, SLC12A2, TP53BP1, PNPLA3, PIBF1, ERBB4, KITLG, TP53, PRNP, MAIP1, SCIMP, GPS2, POU2AF2, TAF8, SH3BP4, MT1M, GRIN2B, PLA2G12A, PTPRG, LHFPL5, KIF1B, SEPTIN6, MECP2, EPGN, WNT6, HMGA1, MMP16, VPS33A, SLC34A1, MYOC, MTFMT, TCF7L2, ITGB1BP2, GDNF, HOMER2, RAB10, CORO7, VEGFC, GDF7, ING2, CLEC5A, PPP3CA, PHOX2B, MAGEA3, NCAPG2, EIF3C, NCF1, RNASE8, NEK6, HYAL1, FMN2, DNASE2B, ESRP1, F2, GNAI2, PIERCE2, DNAJB14, JUP, PRKCQ, WNT5A, POLE, IFNA6, SLC6A6, SCG2, PSRC1, NDUFB11, SANBR, TLR4, CYP1A2, NR5A2, USP15, DGKD, UFM1, FOXH1, CNTFR, CTNNB1, HSP90AB1, FBXO39, OR52B6, PSMB5, FSD1, GIP, CXADR, FARP2, TUSC3, DUOX1, TLR6, ZNF224, TRIM64, SEPHS2, PTPN11, TNFRSF1A, COPS6, LRP8, KCND3, NEDD9, FBXL5, DES, MT1H, IL15, SFRP2, SMAD4, WWTR1, RILPL1, TTR, HOXB3, RAD51AP1, RNF7, SUCLG1, TAMALIN, HDAC9, MYH1, DNAJB13, PTK6, TCF21, VDAC2, HCRT, CHRM1, GLE1, HOXA1, POLDIP2, ZMPSTE24, DAPK1, ZSWIM5, PTH1R, TSC1, HLA-DMA, TFRC, NUSAP1, ERCC2, SHARPIN, KCNJ10, CKM, HSPA1A, FMR1, CRISP1, FBL, SLC27A4, ITGA5, CYB5B, STK39, MAP1A, SMO, PLK3, LATS1, PARP2, NEXMIF, P2RX4, KRT18, THEMIS2, CPEB2, UBE2J1, SRC, SPP1, CLEC18B, DKC1, TRPC7, HACD2, COL4A6, INPP5K, ICAM1, MAPK8IP2, FSHR, FAAP24, MPI, ENTR1, MIPEP, PARK7, XPO7, CYP7B1, WNK3, IL26, SAR1B, HECW2, RAG1, IFT81, ZC3H8, KDM5D, NLRC4, UNC13B, FGF8, DUT, INTS7, EML1, HPRT1, XPC, RET, GATA2, FGFRL1, CFAP45, ZPR1, CTF1, PDPK1, FSTL4, NUP155, GATA3, TGFBR3, GPBAR1, EPCAM, GRIA1, CYB5A, DDB1, USF3, TPST2, GGTLC2, CHMP6, CHRNB3, TGFBR2, MCRS1, KCNK7, OSR1, LHX2, CYP1A1, UCN, KRT16, KSR1, MYRIP, OR52W1, SH2B2, RTCB, CHMP3, CHRNA7, NME6, SHH, NLRC3, UBE2N, DHX36, CRIPT, DRD2, NUP62, ENPP2, FCER1A, GHRL, FOXJ3, PSTPIP1, WNT10B, XRCC3, PPARA, JAG2, PLEKHA4, HK2, CLDN20, HTR2A, DOCK11, UBXN1, LDHA, HTRA2, LZTS1, THOC1, COX6B2, DLD, SCN2A, CLEC9A, CSPG4, USP33, MRPS33, ZAP70, KIF1A, PRKCE, EMC10, NID2, SUPT7L, SPRY3, RELA, KCNJ18, FZD1, LAMC1, NPM3, RAMP1, NAA10, MUS81, PKNOX2, FKBP4, TSKU, MAP3K12, PTEN, KAT2A, GPR31, RAC2, LIPH, COA3, PDHA2, DEFB131A, KPNA3, NCSTN, ZC3H12A, NTRK2, PDLIM5, UNC13A, PDGFRA, SKI, TMEM63A, HIPK1, MYO6, CEMIP, DTNBP1, PTPRK, ELAVL4, PKDREJ, DRD5, DGUOK, CFLAR, GTPBP1, TACR3, DIP2A, SPARC

Column: peerj-13-20467-s006.xlsx-c5_go_v2023_2_Hs_symbols-Unnamed_312
Genes (574): PTPRC, DVL1, SLC30A10, NAB2, FBLIM1, CNTNAP2, CTNNBL1, RAB12, UBE2J2, KSR2, FLT4, COL5A2, RGS14, GRB2, CD34, H1-10, FSIP2, PNPLA6, CTSG, FANCC, TRAF2, UBQLN4, COX18, ID2, UBXN7, ERCC6, NOD2, NRP1, PTHLH, HLA-E, CENPF, RILPL2, TMEM259, ZBTB1, XDH, MERTK, LRRC4C, EPHA2, IGBP1, IL27, OR4A5, LIPI, HOXA10, TICAM1, CHRNB4, FGG, NODAL, SRF, RAD54B, NR1H2, IFNA7, CRTC1, XRCC3, TRPC3, KCNJ11, HSPA8, PIDD1, OR52D1, GPC4, MYOZ1, LAMP1, SIRT1, DEGS1, DHX36, NME7, IFTAP, YWHAB, EREG, CLDN3, CCT7, GTF2F2, YIPF1, TMC1, DSCAM, RSF1, TESC, WNT3A, OAZ1, TLR9, IPO7, PARP10, KIF3C, PROX1, MT1HL1, PICALM, DHX9, EPS8L2, TMEM39A, NUMB, PKHD1, FHL3, P2RX7, MEN1, ZNF674, SYTL3, OPRD1, TMEM63B, SMCR8, MIF, FGF16, RAG2, HTR2B, GGTLC3, SNAP29, SMAD3, ZSWIM6, UGT1A3, MMP17, CDH13, PTPRH, WNT5A, XRCC5, IKBKB, SH3BGRL, PKDCC, NADK, TMEM98, FGL1, PSMB6, MTREX, TSC2, PPP1R13L, LGALS9B, RAB6C, KRT17, INSM1, SRGAP2, NDUFB9, TRIM27, THY1, HACD3, OR5B12, DLST, FCER1G, DOCK2, CLDN22, PYGO2, HSPA1A, LTO1, CSPG5, CLPS, GSTM2, PRKCI, NTRK2, ZFP36L2, TGFA, WNK4, SLC6A9, OMA1, KCNK9, CRHR2, IL16, PREX1, L3MBTL3, CHMP1A, FAF1, LHX1, NPNT, NECTIN2, PHB1, ECE1, RAB11A, FBLL1, MTERF4, TNPO1, TEAD3, GLO1, TYK2, SASH3, PLA2G3, NEDD4, TIGAR, PPIAL4C, RYR2, PPIA, MRPS34, CKAP2, SHANK2, PLA2G2A, HLA-DMB, SUDS3, FZD2, MME, SHISA7, NLRP1, MAZ, RTRAF, SPACA9, CFTR, LAMC2, NDRG4, DAXX, HEG1, PRKCZ, MKNK2, CHRNA7, PPP1R12A, GJD4, SLC34A1, STK25, PIK3R4, HK3, GPR32, ESRP2, LIMK2, LATS2, PPARD, PTPN9, PLA2G12B, CSPP1, NR6A1, GPAA1, ONECUT1, PLA2G1B, FTH1, PPAN, MYH2, FHL1, SKIL, CRKL, PLCH1, FLT1, CHRM3, SHLD1, F2RL1, SRSF7, HACE1, MYO7A, HIP1, SH3GL1, IKBKE, DUOXA1, RHOBTB1, DND1, TDRD5, CLEC6A, MUL1, TUBB, DEFB131B, RGS9, KCNK16, EP300, KTN1, RALA, IMPA1, DHFR, EFNA5, CHMP7, EZH1, COX6C, GIPR, GTPBP2, WDR46, FZR1, NDUFB3, PSMB9, HDGF, EMILIN1, NELFA, PLEKHA5, GPS2, SHH, SCGB3A1, FFAR1, MT1X, GRIP1, CRY2, CKMT1A, UNC13C, PCDHB2, CENPE, BCKDHB, MYD88, MTCH1, OCLN, KAT5, TRIM64B, FASTKD4, PTPA, GDNF, HSF5, PLS1, HAND2, LIAS, GATA3, LEP, GNAI3, SYNE1, SLA2, GLYR1, VASN, KLF10, KL, DDIAS, MDFIC, ZNF106, EML3, EPHA7, ERO1A, ISCU, PTN, DHX30, PLEC, MAGEF1, KDR, ERAP1, MAPK9, KRT18, SNCA, MPC2, RELA, FOXO1, SLC16A1, MPP1, HUS1, GNAI1, IL37, SFRP4, FGF9, NDUFB2, VEGFA, IL15, MAP10, DLC1, VPS4B, SCN5A, KCNJ2, GPSM3, NME2, CYGB, MGST1, SLC27A5, RBMY1D, GLTP, VPS11, OR51Q1, CYBB, KDM6A, NF2, PEDS1, NDUFA1, PRKX, YIF1B, SELE, MBD5, VPS13C, UBA6, PSEN1, HS2ST1, LRP5, HMGCL, TMPO, FBXO2, ZNF383, LDHAL6A, RP9, DUSP2, SF3A2, HSPA1B, SOS1, NPR2, MAP3K13, FAM47E, RIMBP3, CYREN, NAPRT, FOS, PPP1CC, NCS1, EDEM1, OOEP, SEPTIN7, COPS7A, SH3D19, VPS33B, KPNA4, INS, PHF8, LAMA5, TH, INTS8, PDE4B, MORN2, MMP21, GNPTG, DGKE, EPB41L4B, NLRC4, PTP4A1, TRIM23, JUNB, MAD2L2, OPN1LW, TXNL4B, WNT7A, CLECL1, DUOX2, HYAL2, PGD, HLA-DQA1, SLC6A7, RNF8, NCOA1, DTNBP1, WNT1, PARL, HERC1, HOXB8, TNFRSF1B, MAOA, RANBP3L, SPHK1, FMNL1, ICAM3, FKBP6, CEACAM6, DNAJB2, SERPINE2, CSK, SUCLG2, TTC21B, HCLS1, SCIN, PLB1, TNFAIP3, NAA11, GARIN5A, DNAL1, PRSS8, EPHA1, GHSR, PELI1, UFSP2, CYP1B1, FEM1B, OSTN, CPEB4, PTPN22, STOX1, ZC3H8, RBM14, TRIM3, TNF, TSG101, CHRNB2, PRKCE, XPOT, COA4, NFAT5, POU3F4, SUCNR1, DAB2IP, CLEC18C, VAV1, CDK5, SPTA1, TP53INP1, CTDSP1, EIF3CL, PDGFRB, HDAC2, FFAR4, CRK, DDI1, OPTN, MSH2, F2R, SMARCA2, SCRT2, NEXN, HIPK2, HOMER3, CSNK2B, FNBP1, UBR5, FBXO4, DTX1, UCN3, PTTG1, PRPSAP2, USP18, NEUROG1, NEK7, EDN1, GEN1, KLHL41, SIGIRR, ESRRG, HAX1, GSK3A, MYH9, TARDBP, MAL, TST, PPP3CB, KIF20B, SRC, PARP14, ITGB1, CYP1A2, DDI2, RAB13, XIAP, CGNL1, NF1, DIP2B, ERCC3, COCH, SERINC3, EML2, TAFAZZIN, HFE, DPYSL3, SLC27A4, USP28, METTL3, SHC1, HOXA2, TAF9, HCRTR1, RDH8, TRPM2, TCF23, POU2AF3, RFTN1, GSDME, ZCWPW1, NOTCH1, IFT20, RNASE9, FGF12, GPR27, ITGA8, HSPB1, NGF, GNA11, MAP1B, COX4I1, DERL1, ZFP36, GRID2IP, THOC5, NCOA4, FCGR2B, KCNE3, PAK3, PTK2B, RBMS3, SMARCC1, XBP1, HSPA2, TTC4, FOXK2, SMARCB1, RFT1, VNN1, GATA4, MAGEA3, KCNJ16, SNAP25, RHOA, STARD4, TRPM4, KIF1C, USP36, SLC34A2, FAM111A, NTSR1, RASSF2, SLC30A6, MECP2, PDHB, ITIH1, PTPRM

Column: peerj-13-20467-s006.xlsx-c5_go_v2023_2_Hs_symbols-Unnamed_313
Genes (572): KCNK17, MIF, SPINK5, FCGR3A, SAGE1, ILRUN, DRD2, TENT4A, SYTL4, OAZ2, RDX, FGF13, PCDHB3, PTPRO, NLRP10, DHFR, WNT11, PLEKHA8, COG2, SHISA8, TRAF3IP2, HACD4, HLA-DOA, SELENOS, SMARCC1, YIPF5, SLC30A2, PLA2G3, DET1, YIPF2, IL12RB2, CHD5, SNX9, IL3, HTR2A, SERPINF1, SCART1, DUSP22, NICN1, GRIK2, ERCC4, MYC, YAP1, RAB25, ONECUT3, PRDM6, CTNS, SULF1, GPR68, PRKD1, TFDP3, FBXO42, DIPK2A, MRPS35, INTS9, BCKDK, KPNA5, PTPRJ, KITLG, NME9, PPARGC1A, MAP2K7, DUOXA1, WNT10A, HOXB1, DEFB132, RAB14, MAP7, GHRL, DNHD1, FZD3, TMF1, RARA, PDHX, MTM1, ECM1, UBE2L3, PPP3CA, CLIC5, OPA1, NAA15, TAF9B, MCAM, SLAMF1, GATA3, OR52E1, IFNA8, SLC27A6, SDCBP, RBMY1E, MAGEA6, FFAR2, TAF3, SMARCC2, TNR, ITGB1, RIN3, MDM2, HCRTR2, CTNNA1, NOG, CTC1, INSM2, VPS35L, NTSR2, HS3ST1, NFAT5, GSTP1, HDGFL1, CYP19A1, SNCA, RBM46, PTPN6, KCNJ12, HAVCR1, EDN3, OR56A1, PBXIP1, SURF1, FHL2, MMEL1, HTRA1, SCT, TENT2, FNBP1L, TMOD3, KAT2A, SUMO1, ERN1, RHOB, WWP1, HTT, ICAM5, CST1, IL18, CYRIB, RIMBP3B, PNPLA7, USP4, SYF2, PTPRC, CDH2, RIMS1, NDST1, PLAU, DYNAP, PSMB7, CRTAP, VEGFA, KCNJ3, USP38, UGT1A1, TBX2, EN1, TMEM67, SPHK2, GNS, KCNMA1, TNPO2, TMEM9, LAD1, HSF1, MT-ATP6, INSIG1, RPS13, SLC30A7, OXSR1, VGLL4, HDAC1, MAFB, ZNF592, CKMT1B, PLA2G2D, CLEC6A, P2RY1, FHL5, PTPN7, NOD2, OR5B17, EPB41L5, NDUFA10, SH2B1, CENPH, PALM, DAD1, NF2, NLRP1, IMPA2, PSMF1, HK2, FTL, STK26, UCHL1, ZNF703, MUS81, CNOT12, DHX36, GPHN, NAGLU, RCE1, ETV2, LAMB1, VAV3, HTR2C, SLC25A22, PF4, FOXO4, PLCB1, PTPN1, MDK, GATA5, PER2, MMP24, ZNF207, CIB1, PPIAL4D, ST6GAL1, MYH9, TGOLN2, ZNF684, SMARCA4, HSFX1, COA6, TUBB4B, LDHAL6B, FOXL2, GREM1, YBX1, RAB11B, DUSP10, HLA-DQA2, GGCT, OTC, SSTR4, GTF2H1, PSEN2, KCNH1, LGALS9C, ST3GAL4, TRIM71, FLT3LG, DYNC1H1, TNIP2, NAF1, CPSF6, LBH, TMEM63C, SPAG5, GJE1, ORC3, SLC39A2, IRAK1, HMOX1, FAP, NPPA, WDR55, FGF18, NOTCH2, HEXIM1, PRRC1, MAGOH, CTF1, LIPJ, FCER2, NFE2L2, TRAF6, MYO7B, MLEC, F2, TSC2, MAP2K3, ICOSLG, SF3A3, SIRT2, CHRNA7, RO60, IFT22, FMNL2, DLG1, HIP1R, IGF1, UCP2, GIT1, CHMP1B, NGB, PARP2, SLC8A1, HCLS1, SH3GL2, KLHL42, SHROOM1, SMO, RIGI, CSNK1A1, GATA4, RAD54B, H1-5, CRIM1, SLC6A8, NAXD, PTPRD, MICAL3, TSTD1, HPCA, WWP2, TRIM27, U2AF1, GPAM, SOS2, EPAS1, KIF5A, PINX1, FAM111B, PRMT1, NCOA5, CYFIP1, GEN1, HKDC1, RAB31, LMNA, KCNJ18, MSH6, OOEP, MOV10L1, FST, MTREX, LIF, COX4I2, OTOP1, LHX2, SCARB1, PLA2G1B, NEK6, PPARG, RNASEH1, WFS1, NR1H4, TSNARE1, DNAJC1, DIMT1, UBR2, NFIA, PBK, UBE2N, FBXW7, GNAL, PLA2G5, VPS28, POU4F3, EPHA2, PGK1, LAMP2, COL6A1, WNT5A, LATS1, F2RL1, PPP1R14D, XRCC6, DUOXA2, GNAI2, CEP43, NDUFC1, PRKCG, HDAC4, TIRAP, TREX1, TRPC4, ERCC6L, SNTG1, SIK1, RAB33B, GNA12, CKAP2L, MTNR1B, CHST1, HSPA1B, MYO15A, PPL, TRIM64C, NR3C1, MAOB, ZBTB16, PTK2, PTK6, MMP23B, WNT7B, SRSF9, CD36, RASA3, XCL1, HSPA9, PATZ1, MELK, ZSWIM8, NIPA1, CYP21A2, COX7A1, PLTP, SLC17A6, METAP1, SLC34A3, GMPR, EGLN1, NDUFB4, DDI2, DAZAP2, STAT3, KLF6, RFX2, IKBKG, TRPV4, GSK3B, CX3CL1, FLNA, SMAD4, PLCH2, NRARP, LAMP3, H4C1, KRT19, CELF3, PTTG2, SHOC2, YWHAE, UCN, CRKL, KIF20B, UFM1, SH3RF1, TMC2, CGAS, IER3, EIF3D, HIF1A, SS18L1, RAD54L, COPS7B, TSSK1B, ZFP36L1, MFAP3, SLC6A1, GSTM4, P2RX1, CRADD, PTCD2, FGL1, RNFT1, KLHL3, NUMBL, HUS1B, FBXL2, SERINC5, HERC2, SELP, DGKG, ITGB4, MT1M, CLDN23, EML4, NTN1, CLPSL1, MLKL, PLEKHG3, FHDC1, NGFR, RANGAP1, NELFE, PIKFYVE, CRLF1, CHRND, NDUFB3, TEAD4, EPHA4, THBS1, ERBB2, KIF4A, FBXO45, DPEP1, CYBRD1, KLF2, NCOA2, USP47, FGR, LEPROT, DDIT3, CLNK, IZUMO1, PENK, DENND1A, VPS35, GUF1, CLEC7A, HOXA11, TICAM2, SHLD2, NFKB1, OPN1MW, PI16, EMILIN2, GADD45A, ERC1, GLTPD2, RPN1, SAE1, TNF, EDEM2, CYP1B1, TDRD6, IQGAP1, ZHX2, GLI3, FBXO22, GPX1, VWC2, PLA2G4A, GRIP2, FAF2, IL4, HLA-F, CCT8, TSLIG3A, NFKBID, NCAN, TGFB1, PREX2, CRTC2, UBAC2, MARCHF7, MT2A, MASP1, PRKN, PIK3CD, ETHE1, LRRC7, SPTAN1, EPHA8, FN1, FEM1C, REST, XIAP, SMPD1, MYOZ2, UGT1A4, DICER1, SH3GLB1, OPHN1, FOSB, OR51S1, GJA1, KDM6B, COA5, FANCD2, PPP1R35, MAP1S, DPYSL3, TRPM8, GNAI3, OXTR, RBPJ, EZH2, PTPRS, CDK5R1, PDE4D, RHOBTB2, RB1, SEPTIN8, PEX5L, MAP3K4, FGFR2, ITLN1, GIGYF2, LAMC3

Column: peerj-13-20467-s006.xlsx-c5_go_v2023_2_Hs_symbols-Unnamed_314
Genes (566): PIK3CG, HTT, TXNDC5, PSD, HMGB1, KIF4B, ZFYVE26, TGFB1, CPT1A, OR52E2, COL14A1, UBL4B, IFNG, CENPI, PPIA, MIB2, KLHL25, NIPA2, SEPTIN9, SHLD3, SPATA13, RAB8A, DUSP6, SLAMF6, PIM2, PDE5A, GOPC, MYO1E, RBX1, TYRP1, CIBAR1, SORBS3, MEPCE, SLC2A1, LDHB, FUCA1, UQCC2, RAD54L, DYNC1I1, PTCH1, RBM15, DRD2, CX3CR1, IFNB1, TSLIG3B, RAC1, SIK2, IGF2R, GSTM3, PCDH17, SHMT1, NLRP12, SNX19, KCNIP1, GLS, HAX1, OTOF, ECHDC3, VAV1, FHOD3, MYD88, GTF2H2, SENP6, FLACC1, GNA13, CRLF2, DSCAM, MYO19, KLHL7, TBX20, FMNL3, EDN1, CLDN24, CHST2, KCNMB1, UHMK1, GATA5, GLIS2, SHROOM2, STK11, UQCRC1, KCNK18, GATA6, FBXO44, HTR2B, ITPR3, NTS, WNT2B, CYP1B1, ZBTB46, PF4V1, LAMA5, HSPA1A, NODAL, PYCR3, IGF1, NTN1, FGL2, LIPK, NECAB2, GRN, MALSU1, COX7A2, CEP85, INAVA, FFAR3, IL6, PEX13, OSBP, GUCA1ANB-GUCA1A, HACL1, PSMD10, CTNNB1, NSD2, GHR, VPS36, PPARGC1A, CKAP5, SF3B1, CTSB, HSPD1, KRT2, GNAO1, OLFM1, IL1B, SPRY1, PPP1R15A, YIPF6, TNXB, NGFR, EBP, FCGR2B, TP63, SEMA3A, TMOD1, CTCF, PLAUR, SLC30A3, PRMT6, MYCL, EZR, FKRP, PTPRC, DBI, PLAA, KIF21A, DAND5, SLC39A7, LEPROTL1, HSPA8, REXO2, COL13A1, RETSAT, VIL1, GMPR2, FGF14, CLSTN1, NHERF1, PPP3CA, MKI67, MAGOH, OTUD4, CRK, CRTC3, SMARCC2, CD38, GPM6A, GOLPH3, IL15RA, DNAJC11, EPHB1, IL31, IFT25, HDAC6, LEFTY2, RAD9A, EXD2, URI1, FBXW8, MECP2, PRDM14, MYB, IRAK1, SMARCD1, KCNJ13, DUSP26, XBP1, DENND4C, NDUFC2, CDK5RAP3, PLCZ1, SLC39A9, TRIM71, PNPLA8, SAMM50, DHX9, TLR4, GJA5, SLC35A1, TPCN1, H4C11, MNAT1, GTPBP4, DHX36, MAP3K5, HDAC3, U2AF1L4, PKD1, MAP1LC3B, RPS26, SLC2A2, NR4A1, FNIP1, ZFP36L2, ZBED3, VWC2L, DLGAP5, FANCG, PGC, UGT1A7, DNMBP, NEUROD1, PDPN, NFKBID, MAZ, RHOC, NAA16, IDO1, PTK2B, EPHA1, TNFRSF1B, STAU2, SPAG6, PPIL1, COL6A2, NFKBIZ, LAMB2, YWHAG, ERCC5, ZFPM1, GHSR, ENKD1, GFI1, SEPTIN4, STAT5A, TSSK2, HSPB8, GSTP1, CELSR1, WNT11, GPAT2, MAP2K6, PYCARD, FOSL1, EIF3E, F8A1, MCU, OR5B2, PGK2, P2RY4, CRYAB, HS3ST2, CSDE1, PLA2G4C, HLA-DOB, NOTCH1, OPN1MW2, SLC8A2, OTUD3, TRIAP1, MAPK8, NDUFB4, PTPRK, FHL3, RHAG, TRIM65, CKMT2, FASLG, NSA2, UVSSA, TAOK1, DDR2, PRKCH, FMN2, RASAL3, GBP1, ISG20, SEMA4A, KCNJ2, EDEM3, HEXIM2, INSIG2, RPF1, RNASEH2A, WNT1, NDUFA11, CDH3, SHANK1, CYP26A1, HOXB2, DIP2B, LAPTM5, FZD4, PPARGC1B, ORC4, GLI1, CHD1, PRKD2, PDK1, NEMP1, LATS2, PTPRO, SHANK3, TIFA, SLC27A1, PCDHB4, TOMM20, TDRD7, EPHA4, UBE2B, LIAS, GSN, DPEP2, GRIPAP1, CHMP2A, CREB3, NBL1, LRRK2, RANGRF, KIF5B, MUL1, STYX, MBOAT4, HTR2A, FRK, RAB11FIP2, INS, DUSP10, TENT4A, H1-8, OR51T1, TCF12, DPP3, CST7, SYT1, TRPC4AP, PPIAL4E, HLA-G, NLRP2B, CHEK1, HDGFL2, MFSD2B, COA6, GRINA, NCOR1, TIRAP, STK3, PTN, ZNF69, HDAC2, NDST2, CLIP3, PIGR, ZG16, NDST1, EHD1, SLC6A9, EPHA5, HLA-DQB1, GJB2, TMBIM1, PLA2G4E, VDAC1, MEAF6, TAF8, HOXA13, MMD, UCHL5, CYP24A1, IRF2, PPP3CB, FGF2, EMP2, KPNA6, GJA1, LIN7C, SULF2, DDX11, NOTO, KDM7A, DIRAS1, PLA2G3, SELP, NCOA3, UGDH, CLNK, CST11, MAP3K20, PTPRD, LIG4, NDUFB5, MYH3, SPTB, NPHS1, FLVCR1, CLPSL2, TRPV1, LOC102723407, IL10, SH3GL3, FBXO7, TRIM25, KAT5, CYFIP2, FOLR1, PLA2G2A, LEF1, DDIT3, MAP2, GZMB, TYMS, HSFX2, TSG101, PTGS2, VCAM1, VPS35, OPN1LW, RIMBP3C, ROPN1, SLC17A7, RAP1GAP, MLST8, FANCM, MLLT3, P2RX2, GAR1, SHH, TAFAZZIN, REN, TGFB1I1, HTRA2, OR4B1, RFX4, COX5A, NMNAT1, JHY, FUT6, DGKH, FAM8A1, MT3, SMPD2, PARP3, OAZ3, ORC5, DGKQ, MUTYH, RBMY1F, TENT4B, SIRT1, DIS3, FHL1, HUWE1, CYC1, HYDIN, CTHRC1, PROX1, ITPR1, NFIB, UBE2W, STH, ETV4, CHRNE, CSNK1A1L, GRIK5, TLR3, MT1X, RPN2, WDR74, LMO4, HIPK2, RNFT2, SHISA9, RFPL1, PLEKHH2, LACC1, SCYL2, SYTL5, MMP1, RAB2A, FHIT, MYO9A, CLINT1, PTPRF, F3, ZW10, NIN, KCNJ4, IGF1R, IZUMO3, F2R, EDNRB, FCHSD1, P2RY1, TNF, RIMS2, PRKD1, MROH2B, STUB1, OR56A3, USP7, PCBP2, ZYG11A, DUOXA2, RIPK1, TMF1, WWP2, TMCO1, EREG, LAMC2, SMR3A, MT-ATP8, PAAF1, PTPRR, XCL1, KGD4, MAG, NANOS1, ZBED2, RIOK3, YBX3, CRP, SLC6A3, MMP24, SMARCB1, ERP29, CIDEB, BCO1, GPR33, HELLS, KLF4, P2RX7, SPRED1, PTPN13, RIPK3, TIGAR, IRAK2, TRAF5, STK4, PRICKLE1, HOMER1, FCHO1, PSMB8, PRC1, TRIM32, FOXM1, SCARB2, LANCL1, PLCB2, COPS8, SREBF1, ERCC6L2, DAB1, PAX5, NDUFA1, XRCC4, FAM47E

Column: peerj-13-20467-s006.xlsx-c5_go_v2023_2_Hs_symbols-Unnamed_315
Genes (567): CSPG5, ZEB2, VAV3, DMRT1, SHROOM3, IGF2R, NDUFB6, SMARCC1, CREB3L1, HABP4, HLA-DQB2, PCDHB5, SARS1, TBX20, RAB11A, PTPRG, P3H4, SELPLG, USP13, TRPC5, TAOK2, ZBTB7B, UBR5, ZFX, DNAJC15, NOP53, FZD6, LOC102724971, MRPS5, DICER1, TGFB2, EVPL, H6PD, CRLF3, MAP3K4, FXR1, ZWILCH, IL31RA, ENSA, DHX29, RAB37, NLRP3, NPM1, MT-ND1, SLC30A4, IL2, LMOD1, SMARCD2, NCKAP1L, TMEM165, SLURP2, KIF21B, LACRT, SUPT6H, DEFB134, HOXA2, FASTKD2, DPYD, SRP54, PACSIN1, MYO1A, OR52E4, TLR9, HTRA3, NDUFA12, ZNF540, SHMT2, CTSC, DGAT1, EBPL, RIMS3, PBRM1, RFX5, ERRFI1, TNFRSF14, RPGR, PDXP, PTTG1, DYNC1I2, EEF1A1, HADH, HGS, UHRF1, NCOR2, TRIM68, GTF2H2C, CLN3, PLET1, IL32, TRPM1, KRT20, ISY1, FNDC3A, HES1, LMO4, FBH1, KCNJ14, TTC36, PPID, FBN1, MYO1G, UPF1, CLPB, SIRT1, PTF1A, NAA20, INSIG1, CRKL, SLC30A8, PON1, LGALS1, EPHA2, SEMA3B, PARP1, PPP1R1B, DDIT3, GOLPH3L, WWOX, DAB2, LIPM, RAP2A, RASGRP1, CD40, CLIP3, SLAMF7, FIGN, RAD9B, SREBF2, HVCN1, KCNJ3, WNT4, GLI2, LAMC1, VPS37A, GFI1B, TOMM20L, HSPA1B, FIBP, GPD1, SLC17A8, SLC8A1, MMD2, TIRAP, MMP25, KPNA7, EPHB1, SMR3B, ECT2, CRYAB, PDE9A, SHANK2, NOG, XCL1, PPP1R13L, OR51V1, TLR4, ITPR2, KIF5C, ZMPSTE24, TPR, PGF, SLC44A4, FCRL3, MYH10, RAF1, PSMB9, PTPN2, MC3R, SLC8A3, STAT5B, TBCCD1, FABP4, HMGB2, EIF2AK1, IFT27, IGF1R, CLASP1, PDGFA, MED1, FOSL2, NIBAN2, MSH4, NPHP3, DAOA, FOXN1, FRS2, GBP2, MAPK8IP1, F2RL3, OXTR, P2RX3, FGF2, INSR, MEAK7, SCARB2, RXYLT1, IGF2, TLR2, PLA2G2C, MT4, CPAP, RHOA, INCA1, FUCA2, HTR2A, TBX3, GLS2, GJC1, MNDA, NR4A2, TPCN2, TSSK3, NDUFA10, NHERF1, UBL5, PINK1, UGT1A8, PTPRS, HDAC7, OTULIN, MYD88, LGMN, DRD3, HBEGF, PEX2, OOEP, MMP9, DISC1, GJB3, PPIAL4F, TENT4B, SLC35A2, HTATIP2, NDUFC2-KCTD14, RECK, OPN1MW3, HIP1, XPR1, FFAR4, UBL7, PLAAT1, SEPTIN8, IHH, DIS3L2, GNAQ, OLIG1, PPARGC1B, PUM1, LAT2, HDGF, PLN, VIP, HSFX3, JAM3, COA7, SPAG8, NODAL, MYC, TRAF6, FHL2, GJA5, NSUN2, OPN1MW, KLRC1, VSNL1, HAUS1, PRKAR1A, LAMP1, NKX3-1, HS3ST3A1, DIRAS2, IFI16, DDO, CRTAM, PLA2G7, IRF2BP1, TLR1, KCNJ5, MIA3, LTK, USP8, GPAM, CSF1, CTLA4, CLDN25, PSRC1, KBTBD8, KANK1, RNF17, PTPRM, RIPK2, SF3B2, IFNE, NCK1, UST, CELSR2, DDX18, DUSP29, GRM1, MAP2K1, LATS1, P2RX7, FGF4, BCO2, TMOD2, ZPBP, CTSB, TAFAZZIN, FBXW7, SUMO1, IRAK3, GPAT3, RIPK3, DGKI, CYGB, OR56A4, NEUROG1, NPFF, SLC66A2, CLSTN2, HTR2C, YWHAE, ZAP70, RAP1A, HMGA2, OR4C11, COX7A2L, PRKD3, SMG9, U2AF2, COL6A3, PKD1L3, SECISBP2, KCNIP2, STK31, CHD1L, KCNK2, OR5B21, OLFM1, COL16A1, SERPINE1, SIAH2, STON1, CIBAR2, CST2, LAMB2, HLA-DPA1, FN1, SLC2A10, NINL, ZC3H12A, CDKN1A, ESPL1, PHB1, NCOA6, SMPD3, PRKCZ, WRN, RNASEK, ENAM, SHH, GTF2H1, TRIM29, GATA6, RHOD, ZYG11B, MAGOHB, RBMY1J, GLP1R, HDAC3, MAP3K7, WNT2, DVL1, SPAST, JPH3, SERINC3, PRTN3, RPUSD4, SPTBN1, NID1, SYK, PYDC1, PCDH8, CYP7B1, MAP2, F8A2, ZNF692, LDHC, USP26, SERPING1, FIS1, COPA, MYO9B, PKD2, ZDHHC21, PLCB3, GNA14, SLC25A4, HSPB2, HDGFL3, CLK1, NEK10, CHEK2, VSIG4, CERS1, FERMT2, YWHAQ, DDRGK1, WDR75, IL6ST, GPM6B, TRDMT1, PTN, EIF3F, NTN4, OTUB1, DCD, TMED10, LMBR1, MLXIPL, PTPRJ, NDUFB5, RTBDN, LILRB1, IER3, PTPRZ1, PLCB2, NDRG2, LIG1, HERC3, HSPH1, MAPKAPK5, FCN1, MBTPS1, CCT8L2, FHOD1, MYH4, EXTL2, GID8, NDUFAF2, MT2A, FBXO45, PRICKLE1, PTK2B, PAG1, FPR2, CORIN, SIGMAR1, DUSP1, GATA3, GLUD1, GPS2, RC3H1, CHMP2B, ROPN1B, MYF5, DPP7, SLCO3A1, WNT16, FANCL, SMARCD1, CPT1B, PRCP, MESD, RFT1, RAB11FIP3, LCK, RHBDD1, SOX4, PLS1, TRIM34, EPHB2, FNIP2, GSDMD, CYP26A1, CTNNA1, MLPH, MCL1, ZFYVE19, TMTC3, SLC7A1, TPSAB1, PSD2, P2RY12, VSX1, RIPOR2, PLA2G5, CLU, HOXB3, SYT10, COX5B, GATAD2A, DIAPH1, CTDNEP1, SPRY2, FLNA, TRPV4, ERCC6, MNAT1, KIF5A, VNN1, PHYH, CDK1, FADD, PRKCI, RB1, TMED2, EP300, PARP4, H4C12, RGCC, EDNRA, NIPAL1, RFWD3, KLF5, TDRKH, PLEKHB2, UBAP1, KLHL8, TIA1, PDK2, NOTCH2, THRAP3, MDK, CHRNG, PRKN, NANOS2, PLCE1, KDM8, KCNMB2, NMNAT2, HJV, RPF2, VAMP2, IFT172, FANCA, TNFRSF21, FCHSD2, CYP26B1, YY1, PSTPIP1, DYNLT1, FMR1, GRK2, METTL13, FLCN, SLC30A5, FCGR3A, GPC1, TCF3, CSNK1D, MOB1A, NLRP2, MMP10, UNC13D, SIN3A, IL12A, STK11, HFE, H2AC4, NFKBIZ, TEFM, DOCK5, PTPRT, YIPF1, CHST4, TSC1

Column: peerj-13-20467-s006.xlsx-c5_go_v2023_2_Hs_symbols-Unnamed_316
Genes (561): FLCN, F8A3, HELLS, IL12B, SLC4A7, EDN1, NEUROD1, GATAD2B, IL10RA, USP2, CSF1, HCFC1, MFF, HAGH, LYN, PDGFB, IGFBP3, TERB2, STAR, PPID, PPP1R35, LAMP3, DSE, PLP1, USP9X, PEX5, NDUFB7, NOS3, HYOU1, TRIM38, MS4A1, TET1, ERCC8, SLC4A8, GPD1L, FAM162A, NEUROG3, SPAST, OXSR1, GLI3, VHL, SHANK3, SHROOM4, HSPA9, VPS37B, TRPV5, FAM220A, NDUFB6, SLC8A3, F5, PRKAA1, NPAT, HACD1, EEF1A2, USP34, IFNG, DISP3, CRYZ, LRG1, SERP1, JAML, SRPRA, OGN, KLRC2, RHBDD2, ZDHHC1, ENG, IFIH1, P2RX4, EPGN, PTPRT, PRXL2A, RPE65, HS3ST3B1, IFT43, SUMO2, PTPRO, GLUD1, HUNK, WFDC1, HPD, TREM2, FHIT, HRAS, RNF125, NME7, LMBRD1, MTF1, UGT2A1, PRMT5, WNT3, PIK3C2G, NBN, SMIM14, HADH, FBXO48, NANOS3, PBX1, NLRP3, CHI3L1, TNF, RAB11FIP4, IRS2, WASHC5, CHERP, TRPA1, RNASEL, NDUFA13, CLK2, OLIG2, OR5B3, YIPF2, MYH9, SEMA3A, FPR2, PUM2, UBL5, DUSP10, INCENP, ZP2, SLC1A1, CTNNA2, RNF112, HDAC4, DEFB135, PCDHB10, USP8, KCNJ15, PTPRN, SH3GLB1, PTPN22, CNOT12, MARCHF5, TRIM21, ID2, STK32A, SYT11, BDH2, EPHB3, RHOA, PURA, MT-ND2, PIP4K2A, CREB3L2, SIGLEC1, FZD7, ELANE, EEF2, FCHO1, DIRAS3, ETAA1, SIRT1, REST, GJC1, PLAAT3, OR52E5, HERC4, CTDP1, OPN1MW2, HPRT1, TM9SF4, SEMA3C, TRIM69, ESM1, UNC13A, IHO1, OR56A5, PPRC1, FXYD2, PRM3, HAUS2, HLA-DRA, TAOK3, NMNAT3, CYP26B1, RAB3D, UPF2, COPB1, DRC1, CHMP3, DMTN, RIMS4, RBPJ, HOXA3, FES, SPRY3, INSIG2, GNA15, CEMIP, CSNK1E, NELFE, MMS19, IFFO1, KCNIP4, UBR5, NR4A3, XBP1, SART1, IBTK, ZFAND1, MOB1B, SMPD4, SPTBN2, PCID2, TMEM150A, EDNRB, RYR1, IL20, HMGCR, MAP2K2, FSCB, NDEL1, OR52A1, RHOF, FMN2, FKBP1A, DNAJC19, TMOD3, MYO15A, NRP1, KCNJ6, SYNCRIP, TENT5A, KIF3A, IFNA1, SPRY4, TMEM167A, SFMBT2, NOTCH1, COL3A1, CDC34, EDA, GPR158, PACSIN2, WNT5A, PAK1, RP1, TLR6, DUSP3, COLEC12, CTSD, SMPD1, STK24, EIF3G, FASLG, PLG, PTN, CPT2, HADHA, SLC25A5, CDKN1B, PSMC1, GBP3, SHLD1, LGMN, RC3H2, NLRP6, MRE11, SLC9A7, DGKI, OPN1SW, DAXX, JPH4, ZWINT, GATAD1, NPPA, PCDHB6, GPX1, TKFC, MAP9, SMARCD3, PYCARD, WLS, PPM1A, KRT23, HAND1, XPO1, KCNK3, NOMO1, CLN3, MMP26, TLR2, PLS3, RAP1GAP, SYNJ2BP, TCF4, TMF1, CTSK, LIG3, CPA1, CRLS1, H2AC6, CNEP1R1, RFX6, CST3, PSTPIP2, LONP1, KCNF1, CYP26C1, STRC, MT3, PLCG1, FZD4, DTL, PLEKHF1, ZC3H12A, SHOX2, CLDN3, LMOD2, UBASH3B, PIPOX, SLAMF1, IRGM, COX6B1, DIAPH2, TMEM37, PTEN, CHD2, CLASP2, GNAS, DDX11, MBTPS2, SIPA1L1, PAGE4, DIO3, HSFX4, PYDC2, ZNF16, VSIR, DVL2, STAB1, TRPC6, ROCK1, GATAD2A, GJB6, FOXB1, GPC2, UNG, GPAA1, RPL10, GIGYF2, DLL1, P2RX1, GIMAP7, TBXA2R, PLCG2, SERPINE1, DDR1, FBXW8, GRM2, MOG, SLC22A12, DRG1, VLDLR, ZPBP2, NDFIP1, HEATR3, PTPN3, FBP1, CDK16, YTHDC2, HSPB6, GMFB, DAB2IP, MED12, ILRUN, CLOCK, GSTP1, RSPRY1, CTNNB1, TGFBR1, HTRA4, PRDX2, NFATC2, RRAGC, OR4C12, HLA-DPB1, DDX21, PASD1, MOK, PLEK, NR2F2, CILK1, RHOB, SMAD3, PPP2R5A, FZD8, STATH, KIF5B, UBQLN1, PTPRK, ZNF207, SMARCD2, FANCM, RAB21, CYRIB, PSD3, CSMD1, SNCA, KIFBP, NOD2, EPAS1, FCN2, TRPV1, MIIP, GLUL, SINHCAF, COA8, TNFRSF1A, PARP3, MSH6, PARP9, FHL1, FNTA, MYO1B, NDRG1, NDUFA11, PDK3, DHX36, PRKDC, SPEF1, SPINK1, NIPAL2, TSSK6, KPNB1, LILRB2, FRS3, MMP11, NSUN3, FANCB, MECOM, PRDX6, GTF2H2C_2, VAMP3, DYNC1LI1, FLNA, FBXO7, VAT1, XPA, SMARCC2, HGF, FERMT1, EPHA4, RC3H1, LAX1, KLF2, KCNMB3, LARGE1, NCOA7, MAPK1, CLCA1, INSRR, CD74, CYP17A1, PLCD1, OPRM1, CLPS, YES1, FASTKD3, TRPC4, KMT2A, CTBP1, HMOX1, PLA2G2D, CHUK, FOXA1, EXOC5, DGKK, VCAM1, IGF2, FGFR1, FER, OTUB2, RGCC, KCNJ4, LDHD, GPI, MARS1, SERPINB3, NOTCH4, ZNF703, TP53, ZNF705A, CLSTN3, KDM2B, RANGAP1, SCRIB, IL33, XDH, EVC, FJX1, LCK, NIN, TIGAR, PHB2, PDLIM5, FOXN4, IRF2BP2, PRKD1, PINX1, CENPK, MYOT, ITPR3, PLXNA1, THY1, LARP1, LGALS3, IVNS1ABP, GPAT4, PELO, MYO18A, RNF2, PKIA, NDUFS1, FOLR1, HIP1R, SLC2A14, PTPRU, PARK7, YWHAH, ZFP36, PKD2L1, PRRT2, DISP1, HTR3A, HMGB1, TCF7L2, TOMM40L, PTPN11, SLC30A8, WNT2, H4C13, TMEM131L, SLITRK1, NAA30, KLK3, DDRGK1, SLC35A3, SLC7A10, ILK, LIPN, SLC15A4, MYH8, MLYCD, HDAC9, SHPK, HIF1A, LIMK1, SLC30A5, NKAP, RAG1, MDM2, RB1, E2F2, PPIAL4G, EPO, TSC2, MRPS6, MAP3K7, MAP4K2, KLHL9
